Source: Rummagene, which extracts columns of genes from supplementary tables. Genes are given as human symbols even where the study used another organism, and not in the table's order.

Genes (6): LEF1, NKD1, SLC61A1, STOX1, UTP14A, WNT8A
Column: 13578_2025_1410_MOESM1_ESM.docx-0-Gene

Paper: PMC12123846
